Paper: PMC5749180
Source: Rummagene, which extracts columns of genes from supplementary tables. Genes are given as human symbols even where the study used another organism, and not in the table's order.

Column: supp_gr.226050.117_Supplemental_Table_S2.xlsx-Supplemental_Table_S2-Unnamed_33
Caption: Supplemental Material
Genes (18): ADARB1, CCR5, CHTOP, COPS7A, EPB41L3, GDI1, GRK5, HDAC2, HDGF, HSP90AA1, KANSL1L, KRT23, RGS14, SLC35A3, SMAD9, SPSB1, TNS1, TUBB4A

Column: supp_gr.226050.117_Supplemental_Table_S3.xlsx-Supplemental_Table_S3-Unnamed_3
Caption: Supplemental Material
Genes (64): ACOT7, AP3D1, C1orf122, C8orf44-SGK3, CDV3, CHTOP, CLK2, ELP3, FCRLB, FXR2, GDI1, GNPNAT1, GYS1, HDGF, HM13, HNRNPAB, HNRNPR, IFT46, INTS8, KANSL1L, KAT7, KCTD3, KCTD9, MAF, MARCHF5, MED15, MORC4, NACC1, NARS1, NDUFA2, NME1-NME2, NOP2, NUBP2, NUP50, OCIAD1, ORC5, OXSR1, PGRMC1, PPIA, RAB32, RANBP2, RGPD6, RNF31, RPL35A, RPRD2, SATB2, SLC35A3, SLF2, STARD10, TCAF1, TM9SF3, TNPO1, TP53, TRAPPC12, TXN, UBE2J2, UBE2M, USP33, USP9X, YTHDC1, ZC3H10, ZNF281, ZNF48, ZNF586
